Paper: PMC6457048
Gene lists read by software from the paper's tables and supplementary files (Rummagene). Names were converted to human gene symbols, whatever the organism studied; row order is not kept.

Column: ad-10-2-278.nxml--Gene_Symbol
Caption: Fourteen target proteins were included in this analysis (**Table 5**)  Primary antibodies used in protein expression assaysAIFM1ANKRD1CADCOL19A1CoQ3FBXO32GSRIMPA1MYOGPDSS1RTN4 (NOGO A)SLNSNX10VPS54
Genes (13): SNX10 FBXO32 MEF2C IMPA1 RRAD GSR SOD1 COL19A1 ANKRD1 MYOG VPS54 SETX SLN

Column: ad-10-2-278.nxml--Protein_Symbol
Caption: Fourteen target proteins were included in this analysis (**Table 5**)  Primary antibodies used in protein expression assaysAIFM1ANKRD1CADCOL19A1CoQ3FBXO32GSRIMPA1MYOGPDSS1RTN4 (NOGO A)SLNSNX10VPS54
Genes (12): VPS54 AIFM1 PDSS1 FBXO32 SNX10 IMPA1 COL19A1 MYOG ANKRD1 GSR SLN CAD
